Paper: PMC7523359
Source: Rummagene, which extracts columns of genes from supplementary tables. Genes are given as human symbols even where the study used another organism, and not in the table's order.

Column: 12885_2020_7265_MOESM3_ESM.docx-0-Sequences_of_primers
Caption: Additional file 3
Genes (9): CCND2, CTBP2, CTNNB1, FOXO1, MUC2, PIK3CA, PRKCI, TGFBR2, TP73
